Paper: PMC10917808
Source: Rummagene, which extracts columns of genes from supplementary tables. Genes are given as human symbols even where the study used another organism, and not in the table's order.

Column: 41598_2024_56076_MOESM2_ESM.xlsx-Sheet1-Unnamed_1
Genes (9): MT-CO3 MT-ND5 MT-CO2 MT-ND3 RPS12 TRIM63 MT-ND4 MT-CO1 MT-ND1
